Gene lists read by software from the paper's tables and supplementary files (Rummagene). Names were converted to human gene symbols, whatever the organism studied; row order is not kept.

Genes (1582): IMMT, TRA2B, ARPC5, TXNIP, PTGES3, TMA7, SF3B1, MTCH1, HMGB2, PNN, RPS28, IMPA2, MTX1, KLF3, MRPS33, ADSL, LUM, ATP5MK, MT-ND4L, VSIG10L, TECR, CHP1, MANF, SERBP1, RPS19BP1, LMBRD1, EAF1, ATF4, LAD1, MRPL45, PDLIM2, WDR83OS, NECTIN1, NDRG1, MLF2, HNRNPL, RPL37, CTDSP2, RPL30, UQCRC1, MDH2, ARPC1A, SERPINB13, MEA1, PPL, SSR4, NDUFB1, NCSTN, CNFN, IQGAP1, MPRIP, HNRNPDL, IRF3, NDFIP1, HSD17B2, IARS2, NDUFS7, G3BP1, CNP, PROM2, RPS27A, CLINT1, COPS4, PSMB5, POLR2G, CMPK1, MRPL3, PCCA, SEMA4A, SPRR3, IVL, WSB1, GALE, PAFAH1B1, TOMM20, ACADVL, RGS5, BZW1, HOMER2, HNRNPH1, CERS2, TNFRSF1A, SEC61B, H1-10, PSMC3, CNBP, COA3, METAP2, CAPZA1, S100A10, SLC25A5, NDUFB9, EVPL, MICALL1, PDCD6IP, DNAJB6, ATP6V0C, PRELID3B, RPS5, USP7, SIRT6, SHMT2, SAMM50, ACOT2, EIF4A2, BDH2, RPS12, LRP1, TUBB, PFDN6, TBL1X, CHMP1A, ACTG1, APLP2, NDUFV1, ATP6AP1, A2M, ARF1, SEC62, DAZAP1, RPLP1, NPTN, CCT3, YWHAB, NECTIN2, SSRP1, SARNP, SMG5, PSMB3, PDHA1, PKP4, MRPS35, PPP2CA, APH1A, KRT5, NPM1, TCF25, DSP, IST1, OGDH, KIF1C, MRPL12, TMEM79, MBNL2, MRPL17, RPS13, IFNGR2, ARPC1B, IGSF3, TOM1L2, CBR4, SQSTM1, LUC7L3, HSD17B13, CARHSP1, MAPK1, RNPEPL1, PSMA5, NDUFB10, DNASE2, SPCS1, BNIPL, HNRNPA1, ABR, DGKA, PHLDA1, NAP1L1, EIF4H, CD44, VMP1, UBA52, RPS4X, IL36G, CLDN1, ASRGL1, RAB1A, RPL26, LY6G6C, EIF3J, CALML5, NAA50, NBR1, AKR1A1, CYB5B, CLDN4, HSD17B4, SNRNP25, B4GALNT3, OS9, RPL15, AQP3, DAZAP2, PDZD11, PRDX6, TACSTD2, RPL28, WDR55, POLR1D, SHC1, KRT15, CTSA, H3-3A, BUD31, RABAC1, DBI, SND1, GAL3ST2, NDUFB5, CNN2, POMP, KRT12, TPMT, HNRNPU, HDAC2, MRFAP1, ERMP1, PTP4A2, TP63, CCT8, PSMA3, ECHS1, ATP6V1B1, APRT, GSTK1, ATXN7L3B, PJA2, PLCD1, SFN, TCEA1, RHOC, EIF3M, SPCS2, LSM14A, MAPK1IP1L, RPL35A, AHNAK, ATP5MJ, PARK7, LGMN, GNS, DAP3, CDC42SE1, EIF1AX, DLST, PPIA, CDC34, NME4, PCCB, ACTN4, YWHAG, YBX1, FIS1, SDC1, VCP, PFDN2, LYPD3, COPE, CYP51A1, LTBP4, BRD7, TOMM6, YWHAE, MRPL9, NUDT4, FUCA1, ACADS, SRSF9, PPP1CB, SNX5, HMOX2, RPL4, RPL13, RHOA, LDHB, FAM162A, ARF6, GNG5, MFGE8, ATP5MF, PFDN1, EPHA1, UGT1A1, EEF1B2, RPS19, FBP1, PTMA, SFPQ, COX7A2L, SQOR, VPS35, TXN2, PI3, TMPRSS11A, PPIH, SOD1, PIGL, PGM1, BLOC1S1, MCL1, VDAC1, SLC35B1, CINP, CRYL1, CHCHD10, ATP6V0E1, FTL, ARPC2, MT-CO1, COPG1, RPL6, UCHL3, ITGB4, SFT2D2, SNRPG, CTNND1, HNRNPA2B1, SDR16C5, MPC1, ARPC5L, HDGF, EMP1, GSS, RNF181, PRMT1, PSMB6, SACK1C, SIRT2, HTRA1, MAPK6, ATP6V1E1, IER2, CTTN, AP3D1, EMC6, U2AF2, TTLL12, S100A12, SRSF3, BTG1, PMPCA, PIGC, TUBB3, STUB1, SCAMP2, GPX3, SERPINH1, TUBB2B, ACADM, CNOT1, KRT75, HOXC6, CHCHD3, ZNF326, TPM3, CYCS, ACAT2, FAM32A, BSG, NDUFA3, GSR, PHLDB3, MRPL33, KLF4, RPSA, MALL, MORF4L2, YPEL3, BAG1, FUS, ACAT1, IRF6, GSTM4, NASP, CCDC80, GRHL1, RPL35, PRKAR1A, BRD2, TXNL1, BCKDHB, DHRS4, NDUFAB1, TUBA1A, NDUFB3, CTNNA1, DDX17, RAB18, KTN1, EIF2S2, GTF2B, TPI1, STRAP, RPS29, HEBP2, MT-CO3, RNF167, RBX1, LAMTOR2, CSTB, RPS21, KRT16, RAD21, WIPI2, LAMTOR1, PGK1, COX7B, JAK1, YWHAZ, UBB, HMGA1, SHKBP1, SUMO1, CST6, PCK2, ROMO1, ATOX1, CFL1, RPL36A-HNRNPH2, POLR2L, SUCLG1, NMRAL1, MPST, NDUFA6, SDHC, HSP90AA1, IFITM3, TSPO, B2M, PPIF, H1-0, FLII, EPS8L1, UBQLN1, FKBP8, COX7C, TAF10, MSMO1, ACP3, TMEM256, GMDS, COX6A1, AHCYL1, DHRS7, PTBP1, CKB, CCT4, PPCS, SMDT1, EGLN3, PRPF38B, RPL7, ZYX, SLC6A8, LAMTOR5, MTHFD1, RPL5, ALDOA, MAPK13, HMGN1, MRPL2, RPS7, CMBL, PSMD13, HNRNPAB, PIGY, ERBB2, POLR2F, RER1, SERINC3, BCAP31, PIN1, RALY, S100A9, RPL23A, CGN, RBP4, ITM2B, YIPF3, AMFR, SUOX, PSMA4, ZNF750, UBXN1, RAB5B, PPP1R13L, CFDP1, SLC50A1, TLE5, SPINT2, VPS4A, HAGH, FXYD3, TRIM29, YBX3, ENDOU, MAP2K3, TGOLN2, DDX5, PLEK2, ATP6V0A1, CCNG1, MMUT, NDUFC2, IL36A, TIPRL, VPS29, MRPL13, CHP2, FABP4, MACROH2A1, SERPINB10, NSDHL, SDCBP2, SLC38A2, RPL36A, SSR2, FUBP1, ETFDH, MAP2K2, LAMP2, STAT3, NHERF1, UBA1, BDH1, ABCD3, RAPGEFL1, ADH6, NPC2, TUBA1C, GSTA2, SOX2, GLRX5, FDPS, TXNDC17, RPL18A, LRP10, STK25, EFCAB14, DYNLL1, AHCYL2, FGFBP1, TMED2, CCT7, EDF1, KRTCAP2, ANP32B, MNMIP1, SH3BGRL3, FTH1, UBL5, TST, NDUFB8, BANF1, MRPL37, ECH1, COL3A1, CYB5A, BTF3, TTC22, FOS, TMSB4X, MICOS13, MACF1, PGD, MAT2A, KPNB1, COL17A1, PAPOLA, NDUFB6, HADHB, UBE2N, ALDH1A1, RPS24, TXNDC5, EZR, RPL31, RPL11, PAWR, ATP5PF, DHCR24, MCRIP2, TSKU, SDHB, NIPAL2, PSMD8, AK1, IL20RB, ATP5MC2, CCNI, RPS14, PKM, RPL13A, EBP, CSNK1A1, NSMCE1, FUOM, KARS1, GIPC1, H2AZ2, TMEM97, RTN4, PSMD7, TOMM7, METRNL, HSPD1, TMED7, ARF4, TFRC, TXN, EML4, HS3ST6, AQP5, PPP1R14B, BLVRB, CDK9, WAC, CDC37, NDE1, SACK1H, RALA, HSDL2, MAF1, UXT, MYCBP, SEC61G, BHLHE40, ABHD17C, MLEC, CAPRIN1, EIF3G, STK24, DHRS1, RBBP4, ASCC2, POLR2I, AHCY, ATP6V1G1, SNRNP70, SH3D19, NME2, FAABTP, PAX9, ALAD, RPL3, MT-ATP6, NDUFA9, DYNLL2, STAT6, PAPSS2, ERBB3, CTSL, CRISP3, WBP2, SH3GL1, KRT23, RPL18, IL1R2, SPTSSB, CHMP4B, EIF3D, TSPAN31, LENG8, KCNK5, UBAC1, LYPD2, PRDX5, EIF1, RBM8A, RPL36, CHMP2A, GLO1, PECR, PSMC4, SUCLG2, SURF1, HSPA5, PRPF8, NDUFA2, ARL4A, PSMD4, PAIP2, PHB2, DNASE1L3, FKBP4, GLMP, POLR3GL, ARSB, SAR1B, AFG3L2, CWC25, PTPRF, EEF1G, ELF5, UBE2E3, SNRPB, ENPP3, SCO1, RPS9, TMSB10, YWHAH, RRBP1, SLC9A2, RPS27L, MEIS1, UQCRC2, ALPL, GRN, SUPT6H, RAB5C, PNP, ATP6AP2, RPL10A, NOP16, LGALSL, MPC2, ETFB, ACTR3, MPZL2, FKBP11, NDUFA11, ORMDL2, PABPC1, KRT17, MBD2, RPS3A, KDELR2, UBAP2L, MIER1, TBCB, DUOX2, COX4I1, MT-ND2, KRT14, MYL6, STAP2, TMED9, LGALS9, PCYOX1, RPS20, DRAP1, PSMG1, MFSD6, UQCR10, LAMTOR3, MT-ND6, RPS17, TMPRSS11D, SELENOW, LSM7, PRDX2, CST3, AKR1C4, NDUFA7, ATP5PO, MIF, EMC10, TMEM147, COQ9, RPL9, PRDX1, RPL19, GLRX, KRT78, ANXA8, CCT6A, FAM234A, EIF4G1, HIBCH, BNIP3, SKP1, COX7A2, HAX1, SOX15, CYP2C18, FADS6, CD164, PSMA6, HMGCL, FKBP2, ATP6V1F, PDLIM1, OVOL1, SF3B4, ATP1A1, SSR3, CCT2, EIF3I, SULT1B1, ECM1, COL1A1, RNF220, PPP1R7, OCIAD2, SNN, TUBG1, ZNF207, GPS2, RBM39, RNF126, ATP5MG, PAF1, MCEE, AHSA1, NDUFV3, TMEM208, HADH, NT5E, NAA20, TUBB6, RBMX, CRIP1, RAB11A, CLIC1, GOLPH3L, UGDH, PRKCSH, LEPROT, PFN1, TALDO1, DNAJC8, RPL7A, CYB5R3, RRAGA, DYNLRB1, ERP44, PNRC2, ZRANB2, ATP5F1C, HNRNPF, F11R, HSP90AB1, CLUH, CHMP5, P4HB, PLEKHF2, SCAMP3, PSMD3, COX6B1, JUN, SERPINB4, COX14, NFKBIZ, TOMM22, RUBCNL, ZC3H12A, ECHDC2, NIBAN2, RAN, C1QBP, ANG, EIF2S3, MAN2B1, SNRPD3, PSMB7, AMD1, ARPC4, CDC42, RPL27A, KHSRP, RAB7A, AP1M2, GSTA1, AKT2, LAPTM4A, CLIC3, SRSF11, DNAJC7, COPS9, ESD, RPLP0, GUK1, YWHAQ, HMG20B, PCBP2, UBE2Q1, PPP4C, NIFK, HSBP1, S100A14, SNRPD2, RACK1, NDUFS8, SMARCA5, RBP2, AKR7A2, SDF4, UBC, DYNLT3, COX6C, UTP6, EMC2, ACTR2, ATP5PB, PDAP1, CCT5, MYH9, PLA2G4F, CNN3, PSMD2, IDH3G, MT-CYB, SAFB, DAPL1, AIMP1, NONO, TRAPPC1, RAB5A, TIMP3, SLC25A39, RAB25, SLC39A1, NPEPPS, SLC25A3, NACA, OCIAD1, RPN2, SLC35A3, UBE2S, RPL7L1, XBP1, TCP1, UBALD2, NADK, MLX, ATP6V1C2, RNASE4, PLIN3, RPL17, CHTOP, RPL23, TRIM28, PSME1, NFE2L1, ENTPD5, DUOXA2, CA1, PSMB4, MAGOH, MRPL27, GSTM2, UBE2D3, NDUFB7, EIF5, MRPL42, ZFP36L1, DDX39B, PKP3, SH3BP1, ST13, COX5B, SULT2B1, AMZ2, ACAA2, RPLP2, GET3, UBE2I, CAPNS1, SNRPE, HNRNPC, RNF11, NDUFS3, DDX3X, MRPL52, SERINC2, TAGLN2, COPA, RPL27, TPT1, PKP1, GATD3, CPT2, EEF1D, ERO1A, RPL10, THRA, MAOA, PSMC5, THRAP3, CYC1, CREG1, NDUFA13, SFRP1, LYPD5, RPS15A, ABCC3, NDUFS2, TBCA, MGP, NQO1, APEH, PDK3, CMIP, HMSD, SRSF6, TGM3, RPS27, PLIN2, TMEM259, GRB2, SLC1A5, ANXA1, HSPA4, RPS16, GSK3A, GSN, EHF, TGM1, PRSS8, IDH3B, SLC29A1, MAL2, EIF3H, PPP2R1A, SBDS, EIF3E, JUP, CSNK2B, ATP6V0B, ACSF2, IDH1, HSPA9, SPINK5, SORT1, ATP5MC1, TOM1, CMC2, HSPB1, TIMM13, MMP14, BCKDHA, RPL38, DCN, DCTN2, S100A11, EIF3C, MMADHC, OAZ2, MKNK2, NOP56, ARCN1, TARS2, NSFL1C, CYSTM1, NEDD8, CLTC, PRELID1, PTGR1, SNX3, ANKRD13A, CD81, KRCC1, TPD52L2, RPS10, IVD, NUCB1, MRPL28, PLP2, CYFIP1, PDIA4, SERTAD3, AUP1, TAX1BP3, NTAN1, LSM6, PABPC4, ETF1, GOT2, ARNT, DDR1, ATP6V0D1, SDHA, DSTN, GPSM2, EFHD2, RAD23B, SNU13, CLTA, AIFM1, PIM3, RPL34, FOSL2, DSC2, DUSP14, GNG12, EIF4G2, CCDC47, EPN1, VASP, UGP2, PSMB2, GORASP2, H2AZ1, GABARAPL2, PLVAP, TMBIM1, DHRS11, ABHD17A, DAD1, EMP2, ZNF185, HERPUD1, LMNA, TMBIM4, SLURP1, EIF3L, SRRM1, OAZ1, UBE2V1, ZFP36, NDUFA12, ACLY, CANX, JUNB, NDUFA10, ETFA, KRT8, RPS11, SF1, TRAM1, EIF5A, RPS18, LIX1, GSTP1, MT-ND1, TSTD1, TAF15, LAMP1, SLC35D2, EIF4B, TOMM40, RPL21, ELOB, RBM4, IDI1, IGLL1, M6PR, MYLIP, MAP2K1, UQCRB, CD99, PPARG, MRPS26, SHMT1, CRYAB, PRKAB2, ELOVL1, MESD, ETHE1, SREBF2, ILF2, HINT2, TMCO1, PMVK, KLF5, SCP2, PCDH1, PDIA3, UPP1, MGST3, ADAM15, TMEM45B, CDKN1A, CAST, PITX1, PSMB1, TKT, MT-ND3, PPT1, EBNA1BP2, RPS4Y1, NGEF, ECHDC1, SPTAN1, BPNT1, GGA1, PSME3, SRSF7, MAPRE1, TMT1A, EIF6, AKAP1, TMEM125, PPARD, LGALS3, TPM4, MT-ATP8, S100A4, ABHD12, NDUFS4, PUF60, MINK1, ATP5F1D, DSC3, CSDE1, TM9SF2, UAP1, TMBIM6, IGBP1, BTF3L4, COPS6, DSG3, DECR1, CD9, SRRT, CIAO2B, DNAJA3, VIM, RHBDL2, RAB24, JMJD8, HMGCS2, GNAI3, EIF3K, ATP5PD, ADI1, LDHA, MYL12B, ATG4D, IL36RN, BNIP3L, EFNA1, RAB13, COX5A, PSAP, GJB2, NOP53, RWDD1, NELFCD, ZDHHC4, SARAF, ARL1, GDI2, NDUFB11, MYO1C, HNRNPD, CYP2B6, VPS25, TWF1, RAB10, SLC14A1, PRDX3, PLXNB2, ANXA7, PPA1, RPN1, KCTD1, SERPINB5, CUEDC1, NAXE, CALCOCO2, COX8A, ACAA1, SF3A3, SNRPD1, PYGL, NDUFS5, GSTM1, SET, VPS28, MRPL58, OTUD5, MDH1, DNM2, RNASEK, KRT80, ERH, FBLN1, STIP1, GNB2, GSPT1, SMIM20, LAMTOR4, LMO4, AK2, IK, DBNL, NAPA, RPS23, STXBP3, TRAP1, LIMK2, ATP5ME, ADH5, A2ML1, HSP90B1, PALMD, MAFB, ATP5F1E, PTMS, CLTB, ESRRA, POLR2J, CLK2, ACP6, RAB1B, PIP, CNPY2, HNRNPR, CA12, BAG6, RPS2, CD151, TMED10, S100A8, HDAC1, SUMO2, DNAJA2, ATP5IF1, LGALS4, SERPINB1, ISCA1, CLCA2, H2AJ, SLC25A1, ANXA4, GABARAP, TUFM, IER3, MED24, TUFT1, KDELR1, ARPC3, ZNF385A, PDHB, WDR1, SRP14, SPAG7, EIF4A3, RNF10, PSMC2, NUCLEOLIN, PGAM1, TMEM14C, CYP26A1, CAP1, MT-CO2, SQLE, PFDN5, GJA1, SULT1A1, ATP1B3, CD82, UQCRQ, CACHD1, NUTF2, NFE2L2, FMO5, PSMG4, LRPPRC, RPL39, MGST1, ANXA2, STOML2, PHB1, ACO2, CISD3, ESRP1, OTUB1, NDUFS1, PLD3, EEF2, ACSL3, UQCRH, CS, SELENBP1, EIF2A, NUMB, MRPL11, RPS3, MT-ND5, EPCAM, CALR, ARHGDIA, COPZ1, KIF5B, FBL, FKBP1A, ACADSB, TRIM25, ERCC1, ABHD11, TXNRD1, NDUFA1, SCPEP1, PTGR2, HSPA8, G6PD, OSTF1, ITGB1, EPS8L2, RNPS1, TUBB4B, HSPA1A, POLDIP2, CISD1, AKT1, PRR13, RPL24, RHEB, SRRM2, PDIA6, CTNNB1, HADHA, UQCRFS1, CD63, ACO1, SRSF2, ACOT11, MMP2, SLIRP, SAT1, CXCL14, ME1, GNAS, RPL12, UFC1, ARLN, NCOR1, OXA1L, SEC61A1, PPDPF, PITPNA, SLC37A3, NDUFV2, CHCHD7, RPS26, TOB1, RPL37A, SLC26A3, ABHD14B, SLC25A11, SLC16A1, COX17, UQCR11, NECTIN4, PSMA1, S100A16, ZMAT2, WLS, RPS6, MRPL55, RPS8, RAP1A, MDFI, PAM16, HSPE1, NSA2, MRPS10, CLSTN1, DERL2, MATK, IGFBP5, ATP2B1, LONP1, LGALS1, AP2S1, PPIB, FLOT2, CLPTM1, PEBP1, PKIA, PERP, ARL6IP1, PNKD, RAC1, SDHD, GNB1, BCL2L13, ATPAF1, MOCS3, TPRG1L, LSM12, RAB14, SLC9A3, HIGD2A, EWSR1, VDAC2, PRSS53, CTSB, ESRP2, POLDIP3, CAPZB, S100A2, HMGB1, ALG14, RCAN1, EML2, COQ2, MINDY1, CFB, ANAPC11, ERGIC3, QSOX1, MRPS34, SPG7, RPL29, UTP14A, MRPL24, HCFC1R1, NDUFB4, ENSA, MT-ND4, PSENEN, NET1, HINT1, ATP5F1A, RPS25, HDLBP, CC2D1B, ATP5F1B, CD74, SRSF5, MED29, LONP2, NIPSNAP2, USF2, HNRNPA3, EPAS1, ST6GALNAC2, AGPAT2, IL1RN, PSMA7, HNRNPK, MRPS23, NDUFA8, LMAN2, SRSF1, CRYZ, PDCD10, MTCH2, PAK4, KRT19, TUBA1B, RPL14, PA2G4, MED21, RPL8, ACTB, RAB2A, RPF1, SYNCRIP, TSFM, GAPDH, RPL32, EMC4, RXRA, PEX19, PCBP1, TMEM248, NDUFB2, FABP5, GSTM3, EEF1A1, B4GALT2, TMEM59, KMT5A, ZNF266, EIF4A1, HSD17B12, MYL9, TUBA4A, HNRNPUL1, CAT, PAQR6, FH, TMEM40, GADD45A, SPARC, DNAJB1, SOD2, GPI, KRT6B, GPT, ATP5MC3, MYO18A, DEDD, RPS15, GHITM, POLR2E, ARRDC4, SYNGR2, FAU
Column: 41598_2018_37397_MOESM10_ESM.xlsx-AUTOREGRESSIVE_D0_VS_D14-Gene_Name
Caption: Dataset S4-(3)

Genes (1335): COPS4, EIF1AX, UQCRFS1, LDHA, EMP2, HNRNPU, H2AZ1, HNRNPAB, PDCD6IP, THAP4, KARS1, MRPS33, ST6GALNAC2, CLINT1, NDUFB9, APRT, ABCC3, HS3ST6, SF3B4, IDH3B, MICOS13, PTP4A2, TSTD1, HEBP2, TXNIP, KRT16, NACA, DAP3, H2AZ2, ELOB, MIF, NDUFC2, CYP26A1, CCDC80, FTH1, NECTIN2, NONO, TST, EEF1D, GUK1, CTSA, PRMT1, MAFB, SPINT2, STAT3, TBCB, SLC16A1, COMMD6, MYO1C, GSTM4, GSTA1, UQCRC2, CRIP1, NECTIN4, COX6B1, SRRM2, VAMP8, IRF6, SNRPD2, ATP6V1E1, RAB25, LBP, HNRNPA3, YME1L1, MPZL2, CALR, RPL8, TUFM, PSMD7, METRNL, EMP1, HOXC6, PLEK2, RPL7L1, KRT8, RPS8, DNAJA3, BTG1, UBC, RPS10, GSR, PSMA7, CLTA, GAPDH, TMED7, PGLS, FMO5, SLC14A1, ADH5, QSOX1, HNRNPA2B1, S100A10, MAPK13, DAPL1, RPL15, EEF1G, IGLL1, CLTB, RPS16, TMCO1, SLC71A1, GID8, GSPT1, NSA2, DSC2, EMC10, SEC62, PRDX5, COX14, TMEM45B, RAB24, DNAJC8, PPP1R13L, GSN, UGT1A1, PFDN2, NDUFA1, MRPL12, HMGA1, BRD7, DSP, ZRANB2, RPL12, PPA1, PPP1R14B, ADH6, OS9, GPSM2, HMGB1, SDHC, BANF1, SERPINB5, COPZ1, BECN1, RPL9, H3-3A, LAMTOR5, S100A2, SYNGR2, PSMD3, ATP5MJ, IK, EHF, SRSF2, CDA, ZYX, AP2M1, NIPAL2, TOM1, PAFAH1B1, DYNLRB1, RNF181, LGALS3, HADHB, NAP1L1, SSU72, CAPZB, COQ9, ATP5MG, ALDOA, SERINC2, ARPC2, CD44, DNASE2, B4GALNT3, MRPS34, CD151, CD82, NUTF2, PLIN3, RAN, GABARAP, NDRG1, EIF3I, ACSF2, PCK2, TMED10, PLPP2, RGS5, FUCA1, RPS19BP1, GMDS, ATP6V1B1, UQCRB, UBE2D3, MMP14, ABHD12, COQ2, PSENEN, FIS1, ANKRD39, ANXA2, MYL12B, HMGCL, MBD2, BZW2, TMEM208, ANXA1, COX7A2L, KRT23, ATP5F1D, PPIH, PNP, SMIM20, HSPA8, RPS6, HSF1, WDR83OS, TPI1, EIF3G, UFC1, IL1RN, GNB1, RAPGEFL1, AQP5, NDUFA8, ESRRA, ETFDH, ZNF266, UBTF, SLIRP, PFDN1, KRT5, ATP5IF1, TARS2, SHMT2, ATP6V0C, SLC39A1, OARD1, PPP4C, NAA50, UBE2I, SPAG7, SDR16C5, SHC1, ZNF207, MTA2, NDUFA12, CDC34, SOD2, SRSF5, MLF2, APEH, ATP6V1F, SUOX, JUP, COPS9, HMGN1, BLVRB, LUC7L3, MANF, EIF3A, IQGAP1, CLUH, PDLIM1, RAP1A, CD9, SMDT1, RPS7, PSMD8, SH3BP1, KCTD1, RPS9, DHRS1, CCT3, PDK3, TAF10, CXCL14, MRPS5, AGPAT2, DNAJA2, SQOR, CREG1, ATP6V0E1, TRIM29, CDC42SE1, SARNP, CFL1, SELENBP1, EIF4G2, THRAP3, UGP2, NDUFB4, MALL, EIF4H, RPLP1, PRKAR1A, MPST, CDC37, PSMC2, RPL38, MCEE, CAP1, ENSA, MDH2, ARHGDIA, ILF2, CMPK1, SUMO2, RPL21, MTCH1, ACADM, GRHL1, TMEM147, TUBB, MRPL38, CMIP, NDUFA13, PNRC2, NSFL1C, NT5E, BLOC1S1, ELOVL1, TLE5, MAL2, RPL37A, GADD45A, ATF4, HMSD, PAM16, CYC1, SERPINH1, SQLE, SSR1, ATP5MF, ERCC1, RPL37, RPS27A, AMFR, MYL9, HMOX2, LMNA, ABHD11, UTP14A, RPS4Y1, LYPD2, S100A16, NME4, VDAC1, TGM3, RPL13, H2AJ, GHITM, DDX3X, ARF6, S100A12, PPP1R7, ITGB4, SNX3, PECR, PIGL, UCHL3, LRP1, UBL5, PDLIM2, PAX9, ATP5PO, POLR1D, ATP5F1C, TUBB3, RPS15, SF3A3, WSB1, MOCS3, IL1R2, ACADSB, APH1A, ARRDC4, TKT, KRT15, UBE2E3, DDOST, SPCS2, KRT12, PSMB1, D2HGDH, MRPL2, CHP1, LY6G6C, PPIF, NGEF, SET, IMPA2, BCKDHB, COL3A1, GSTA2, YWHAE, GNS, ROMO1, NPTN, JUN, NT5C, YWHAB, S100A11, DYNLL1, GSTM1, DCTN2, CHCHD3, MT-ND3, SLC25A39, WAC, MFGE8, NUDC, PDHA1, RPL30, FXYD3, FAU, CANX, MT-ATP6, PDAP1, EIF5A, POLD4, USF2, NIPSNAP2, CHCHD7, ACAA2, PRPF8, TXN, COL1A1, VDAC2, CYP51A1, ANP32B, ATP6V1G1, SLC25A11, NMRAL1, CST6, RPL13A, PKM, RPS25, LIX1, NME2, LAD1, CIAO2B, UBA52, ANAPC11, NDUFB8, LGALS1, DDX39B, BRD2, PCBP2, CLPTM1, KRT17, PSMB2, NPM1, RPS20, PTGR1, GPT, SLC25A3, PPP2CA, MEA1, SQSTM1, CD74, SH3GL1, VIM, TACSTD2, PPP2R1A, ACTB, TMA7, TPT1, FBP1, MT-ND2, FTL, CALCOCO2, SPINK5, RPL28, PITX1, RBM39, MAPK1, ZNF575, RWDD1, NEDD8, SAT1, AUP1, CSTB, EBNA1BP2, MDH1, U2AF2, TUBA4A, NDUFS1, AKAP1, LETM1, UGDH, SERPINB10, MGP, RPL10A, COX4I1, NFE2L2, PYGL, SRSF1, KIF1C, TSKU, EVPL, RPL36, TMEM125, HSD17B2, NDUFAB1, GLO1, GSTP1, EIF4G1, SRSF7, ZBTB7B, RHOC, CSDE1, DSC3, CYB5R1, UPP1, TMSB4X, COPA, TOMM6, MRPL28, ATP5ME, RAB7A, DSTN, MACROH2A1, RPL7A, H1-0, ACTN4, MMUT, PFDN6, PLP2, TMED2, CDC42, RNPS1, PDHB, RPS24, ESRP1, TRIM28, CLIC1, RPS5, GALE, SNRPG, HSD17B13, RPS23, RTN3, CAPZA1, TCEA1, GIPC1, NIBAN2, IST1, RALY, NDUFA7, ACLY, ATP6V0B, GET3, XBP1, CISD1, PLD3, SRSF3, MKNK2, POLR2E, RPS11, TOMM22, PSMC5, CARHSP1, REXO2, RNF11, SLURP1, ZC3H12A, MRPL55, DSG3, COX6A1, ARPC1B, DHCR24, KRT78, CD164, WDR1, RBM8A, PMVK, GSTK1, S100A4, CALML5, ARL1, SCPEP1, ATP5PD, CTTN, PMPCA, CYB5B, PARK7, AK1, PLIN2, BHLHE40, TMEM40, MTHFD1, RPL29, PNKD, NDUFA6, ECHS1, RBBP4, ECH1, RACK1, MRPL27, ACTR2, A2ML1, PFN1, ADAM15, PRDX6, DHRS4, NQO1, HSPB1, RPS3, CS, PHB1, TRAM1, HNRNPUL1, IL36G, AIFM1, GJA1, SOX15, ARPC5L, TUBA1C, CTNNA1, UQCRQ, SNRPD3, GNG12, PSMB5, JUNB, MRPL24, SELENOW, HDLBP, SLC1A5, SKP1, S100A9, OAZ1, HCFC1R1, ECHDC2, UBE2N, PCCB, BSG, ZFP36, BTF3L4, CCDC47, FUS, CAT, PDIA6, NDUFB3, GDI2, SFN, TUBB2B, MT-ND6, SRP14, YWHAQ, OLA1, RPL17, PLVAP, CES1, COX5B, FABP4, CRYZ, HSBP1, PPARD, S100A14, EEF1B2, USP22, WDR55, UBALD2, RPL19, STAP2, CCT7, TMEM14C, RPL10, VPS29, PSME3, HADH, MRPL37, SPTAN1, MT-ATP8, CSNK1A1, MICALL1, NDUFB1, PRCC, RAB5A, CDKN1A, ORMDL2, NECTIN1, BCKDHA, SAFB, JAK1, ATP5MC2, FAM162A, ITM2B, TMBIM6, FAM32A, EPCAM, RAD23B, TAF15, PSMB7, SEC61G, ATP5F1B, PTPRF, CTSL, UBE2V1, TAGLN2, TCP1, GSTM2, CLDN1, ELP5, IFNGR2, RPL7, ST13, BNIPL, HSPD1, TAX1BP3, GLMP, BNIP3, HDAC1, TMPRSS11D, NDUFB7, RAD21, RPL27, MT-ND1, AQP3, HSPE1, TPM3, PSAP, SMG5, VKORC1, TUBB4B, GNB2, RAB5C, EZR, PA2G4, CD63, FKBP11, TMEM259, CPT2, RPL23, UQCRH, RAB1A, COX7C, IDH1, COL17A1, STK24, RNASE4, NDUFV2, DNM2, MGST1, EIF3H, SIRT6, FKBP4, RPL4, PDIA3, UBAP2L, CYSTM1, NDFIP1, ACO1, ATP5MC1, PSMD4, ALDH1A1, SIRT2, RPL11, CSNK2B, BCAP31, PTGR2, EIF3C, PSMA5, YWHAG, CLSTN1, RPL18, SNRNP25, YWHAZ, ARF4, YWHAH, VPS28, CNBP, CLCA2, AK2, AHCY, VCP, SULT2B1, SH3BGRL3, ZNF326, MT-CO3, BCAS2, ACP6, TMEM256, TP63, COX8A, PSMD2, FKBP8, MAT2A, RPS3A, CDK4, SDCBP2, CCT8, KRT19, HMG20B, ARL6IP1, LSM6, PPL, COX5A, SDHB, RABAC1, RCC2, SRRT, NHERF1, FKBP1A, ATP6V1D, LYPD3, CGN, LMAN2, RPS17, POLR2J, EEF2, PSMD13, PPP1CB, RPL31, LDHB, SBDS, UBE2V2, SLC35A3, ESRP2, EIF4B, SDHD, SF3B1, SLC25A5, SLC9A3, TRA2B, RBP2, KDELR2, RHBDL2, BCL2L13, MAPK6, ME1, NET1, PRKCSH, ECM1, RUBCNL, ATP5MC3, ETFB, SYPL1, MRPL9, ALPL, HSPA1A, IDH3G, MYH9, EFCAB14, CTNNB1, SERINC3, UQCRC1, PTGES3, SHMT1, POMP, RPSA, NDUFS2, SCP2, OAZ2, PSMB4, ACTG1, PSMB3, NDUFS5, SSR4, PRDX1, HSP90B1, RABL2B, HSPA5, ACO2, PRELID1, TUBA1B, DDX17, RPS27L, GPS2, FOS, RAC1, POLR2L, CHMP5, S100A8, TMEM59, PGAM1, HSD17B12, HNRNPA1, DAD1, PGD, PSMG4, DBI, RAB8A, ME2, KRT75, SULT1A1, PAPSS2, ANXA8, ARLN, LRPPRC, MTX1, TSPO, PEBP1, RPLP0, HNRNPK, TXNDC5, PDCD5, MAP2K2, SNN, MORF4L2, APLP2, PPIA, PSMD11, MAN2B1, RPS15A, PRDX3, CCNG1, DAZAP2, ATOX1, LAMP1, POLR2I, NSDHL, RAB5B, BUD31, PRR13, TPMT, YPEL3, CA1, RPL34, RPL35A, GNAI3, SAMM50, ATP6AP2, RHOA, CCT4, FKBP2, TWF1, ATP1A1, GLRX5, TOMM7, LUM, SAFB2, HSPA4, SSRP1, PHB2, IL36RN, PIN1, ACTR3, SUCLG1, CCT2, CBR3, SSR2, RAB10, CAPNS1, RPL6, RAB11A, IVD, KRT14, SNX5, ERP44, PUF60, VPS25, MGST3, SLC29A1, FUBP1, NDUFS7, ALAD, CHTOP, EWSR1, NDUFB5, NAA20, CSNK1G2, PAQR6, ZNF185, GLRX, CCT6A, PAIP2, CD99, RPN2, RPS29, NAPA, GAL3ST2, FBL, CDK9, NSMCE1, MCL1, DNAJA1, TMEM97, CYCS, RPS21, SERBP1, EIF3L, IARS2, GPI, POLDIP2, KRT6B, COA3, SORT1, ETFA, RPL23A, CINP, IL36A, TMT1A, CYB5A, DPM1, KRTCAP2, PFDN5, EIF3E, CAPRIN1, CD81, OXA1L, TUBA1A, TRIM25, GORASP2, MRPS35, CERS2, HNRNPC, ACOT2, EIF4A1, ARPC1A, ASCC2, GPX3, CMBL, YBX1, ERH, SPRR3, ABCD3, BPNT1, GSTM3, DUOX2, GNAS, PERP, M6PR, FGFBP1, CENPV, RPL5, F11R, TTLL12, WIPI2, CUEDC1, ACAT1, SPARC, GNG5, CMC2, PI3, TECR, NUCLEOLIN, NDE1, HERPUD1, ATP1B3, TMBIM1, GOT2, EPN1, HSP90AB1, RPS13, RBBP7, CST3, EGLN3, CLDN4, NOP53, TMEM79, DDX5, MT-CO1, CRISP3, UBXN1, CHMP4B, ADSL, ATP5PB, DCN, ATP6V0D1, PGK1, ATP5F1A, MTCH2, AHNAK, CKB, FBLN1, POLR2F, PSMB6, H1-10, ATP5PF, MT-ND5, PROM2, KDELR1, GRN, SEC61A1, MT-CYB, ERBB3, RPS4X, IMPDH1, RPL3, DEK, PIGC, SCO1, RPS18, CNFN, RPL39, GJB2, MYL6, PCCA, COX6C, PTBP1, SLC38A2, SLC9A2, PSMA3, PALMD, ERO1A, MCRIP2, SFPQ, PABPC1, G3BP1, UBE2B, TUBB6, ALG14, LAPTM4A, RPS26, SLC35B1, EIF1, DECR1, KLF5, MT-ND4L, AFG3L2, ENTPD5, RNPEPL1, MMP2, STIP1, CHMP2A, ATP5MK, COX17, TSFM, CYB5R3, LGALS4, WLS, SNRNP70, PRPF38B, RAB1B, ABHD14B, AHCYL1, AKR1C4, CTDSP2, EIF3M, COX7B, ARHGDIB, IVL, LAMTOR4, MAOA, HNRNPH1, CLTC, IER3, OCIAD2, RPL27A, TXN2, HSP90AA1, LAMP2, DUOXA2, EIF4A2, GABARAPL2, MT-ND4, EIF5, ENPP3, MRFAP1, RNF220, POLR3GL, NPEPPS, VMP1, CRYAB, CNP, NAXE, ESD, HIGD2A, EFHD2, RPL32, PDZD11, RPS19, PLXNB2, KLF4, KRT80, SREBF2, MINDY1, SUCLG2, NDUFS3, MMADHC, PIP, RAB13, SNRPB, COX7A2, SUMO1, NDUFB2, EIF3K, AHCYL2, NUCB1, PRELID3B, NDUFA10, ZNF750, SOX2, ACADVL, PKP1, HINT1, CTSB, PSMA6, STUB1, ARPC4, SDC1, NDUFB11, SDHA, EIF2S3, NDUFB10, NDUFB6, RSL1D1, RPL24, MATK, CA12, DBNL, NDUFA9, ECHDC1, TGM1, AKR1A1, ENDOU, OSTC, STXBP3, IFITM3, EPAS1, RNF10, B2M, MINK1, ETHE1, EEF1A1, SNU13, IGFBP5, C1QBP, PKP3, UBAC1, SEC61B, UBA1, SRRM1, CNN3, RPL26, ZFP36L1, NADK, RBX1, UQCR10, ATP5F1E, TXNRD1, PGM1, SRSF11, SLC25A1, PRSS53, NDUFA11, EDF1, NDUFS8, NDUFS6, SERPINB13, SPG7, CNN2, NDUFA2, RPS12, EIF3D, STAT6, RAB2A, FOSL2, PPDPF, PRDX2, TNFRSF1A, HNRNPF, PCBP1, LAMTOR2, MSMO1, ZNF385A, BDH1, EML2, ARF1, TXNDC17, PPIB, DHRS7, YBX3, SPTSSB, TSPAN31, MRPL13, RNASEK, SERPINB4, RPS27, ACADS, FABP5, ATP6V0A1, MNMIP1, RCAN1, NDUFV1, RPL36A, OGDH, DLST, TMED9, UBE2Q1, KRCC1, BTF3, STRAP, CHP2, RPL14, SCAMP3, ABHD17C, VASP, TRAP1, NDUFA3, EIF6, RPLP2, UBB, MAGOH, MT1E, TMSB10, PEX19, PSME1, BAG1, SERTAD3, RPS14, HMGCS2, CWC25, RPL18A, LMO4, RAB14, COPE, CFDP1, MRPL42, ACP3, HDGF, SLC26A3, OSTF1, DGKA, AKR7A2, TM9SF2, IDI1, ACOT11, ALAS1, HNRNPL, RPS28, PLCD1, FAM234A, BNIP3L, RPL35, PABPC4, PTMA, PTMS, P4HB, MRPS26, MRPL11, TPM4, ARPC3, MPC2, RPS2, ETF1, MT-CO2, FH, CHCHD10, HSPA9, UQCR11, A2M
Column: 41598_2018_37397_MOESM10_ESM.xlsx-AUTOREGRESSIVE_D0_VS_D1__TRANS-Gene_Name
Caption: Dataset S4-(3)

Paper: PMC6345883 (part 10 of 17)
